Gene lists read by software from the paper's tables and supplementary files (Rummagene). Names were converted to human gene symbols, whatever the organism studied; row order is not kept.

Genes (684): LAMC1, KIF5B, GPATCH8, EDC3, ZNF449, SLC9A1, AP3M1, RNF38, ADRA2B, RS1, KLF4, TM4SF1, SCAMP4, LANCL1, WEE1, AGO2, H2BC21, FASN, RAB23, AMOTL1, RPL36, TBCCD1, KIF23, SLC25A22, SUN1, RNF138, PDHX, CSNK1E, ASNSD1, POU2AF1, GNG12, GPR27, DPP8, U2SURP, CDC37L1, CARM1, CRKL, AMER1, ABHD2, BCL7A, CD180, HSPA4L, CDC14B, PLPP3, KIF1A, BTRC, UBE2Q2, CABIN1, VCL, RASSF5, SPTLC1, RAB9B, CBX6, DCAF17, SLC25A12, HSPA1A, ZNF275, NOTCH2, GGA3, CRK, BRCA1, TMEM138, TTLL5, GOLGA5, RALGAPB, RPL14, AP5Z1, PRDM4, ZNF367, CMTM4, MAP3K7, PABIR3, PRKAA1, ACVR1B, GNAL, USP42, TADA2B, SESTD1, MTNAP1, PNPO, ANKRD13B, AVL9, PTPRJ, CREBRF, LURAP1L, SREK1, MAFK, FCF1, IER2, DECR1, PNN, MTMR4, IFT74, PIM1, ZFHX4, RPRD2, TMEM161B, AMOT, CUL3, BSPRY, IFNG, GALNT1, LRRFIP2, VPS45, HCFC2, GNB1, SNX16, GPRC5A, C11orf24, ZCCHC3, TAOK1, ASXL1, PAG1, DNAJC10, DYRK3, MLXIP, PIP4P1, RNMT, ZNF585B, SCAMP5, ASXL2, ARHGAP12, E2F3, PPP2R5C, GANAB, OSGEPL1, ANAPC13, SEC63, CALD1, RIDA, VSIR, XKR7, MATCAP2, FGF7, FOXO1, KRT33B, GLP2R, PMS1, B3GNT2, PCMT1, TSPYL2, ZNF391, CHEK1, USP3, ZFP28, DDX3X, PANK1, PSAT1, ENTPD1, LITAF, TUBB, RASEF, TTC1, FKBP1A, PNISR, BHLHE40, CDCA4, TCF3, TMEM109, CACUL1, B4GALT1, IRF4, SLC25A29, KLHL40, PHKA1, USP53, NUCKS1, VPS33B, MCL1, DOCK11, NT5DC1, SUPT16H, TM7SF3, TRMT13, HSPE1-MOB4, TARBP2, H3-3B, UGT2B4, NR6A1, CCNT2, RIF1, CBX2, BZW1, STK38, ELK4, CASK, USP48, CLIP4, CDV3, OTUB1, LRIF1, PRDX3, MSH2, SLC35B3, CHAC1, KIF3B, ZBTB34, LUC7L3, LYSET, ECHDC1, UBE2Q1, MIB1, EFTUD2, ZBTB16, CXCL10, ARCN1, ARHGDIA, ZNF460, EN2, CAMSAP1, SPRED1, TBC1D14, UBE2H, PRMT2IP, UGDH, TM9SF2, SRPRA, SNRPB2, SNX6, GSK3B, SLC7A5, BAZ2A, GABARAPL1, RAB15, VPS26C, RNPS1, TMEM245, TBPL1, COP1, CDK17, HIGD1A, HMGA2, ABCC6, ACTR1A, PURA, FAM229B, PWWP2A, STX17, ETFRF1, EIF1AX, RNF168, TFB1M, ATG9A, USP15, FLOT2, GABARAP, PHF19, TLE4, EZH1, THRAP3, CSDE1, TGFBR3, SIDT2, PRICKLE2, SIK1, MRPL40, DIPK1A, SOCS5, DSTYK, DDX3Y, RHOV, TET3, SH3BP4, WIPI2, PEX13, GABPA, ZBTB5, APP, NNT, REL, ODC1, WIPF1, ZNF622, CUL2, STXBP3, FBXL20, RGPD5, UCP2, CDK6, FLCN, TMEM184B, DMTF1, AKR1B10, ETNK1, FYRD1, PDCD4, KPNA1, ITGA2, YWHAH, SKAP2, CTDSPL, HMGA1, CD2AP, NOP2, MYO5A, AKT3, CDS2, WT1, HNRNPA2B1, ASH1L, DNAJA1, HDGF, NIPAL2, PDIK1L, RAB40B, WNT3A, ATAD5, CCDC80, TPM3, ZNF620, TFAP2A, PDCD6IP, RPS6KA3, PRIM1, LAMP2, PISD, EXT1, DMPK, TMEM214, PPIG, PREB, PDCD1, MAP4K2, CYP26B1, ADORA3, VAV2, PLRG1, CHUK, SYNRG, CPEB2, KLC2, PHLPP1, PEDS1-UBE2V1, DLK1, EIF2B2, RASSF2, HEYL, ZNRF1, MTMR3, RIMS3, TLL1, TKTL1, PRSS21, HERC6, HMBOX1, MKX, CASKIN1, MTFR1L, PHC3, PLA2G2D, SETD1B, USP31, TRIM28, CDC27, KANK1, CYLD, RBPJ, MYB, PI4K2B, LRIG2, EFNB2, TNFSF9, PSMB5, MSANTD4, CLCN3, HOXC8, POLDIP3, NOL4L, CNKSR3, IVNS1ABP, UGP2, CYB561A3, DNAJC9, VEGFA, JARID2, CRIM1, CPEB3, TNRC6B, YIPF6, DYNLL2, TBC1D20, CCNE1, SSU72, PPP6C, RNH1, CDADC1, MINK1, SALL1, PSKH1, MN1, ANKMY1, SLC9A6, CCND2, RAD51C, ATG14, IRAK1BP1, KLHDC10, CLSPN, CCNT1, DMRT2, PGD, ILRUN, PAGR1, HOXA3, CAPZA2, RPS6KB1, NCKAP1, ENTPD7, PEX12, RECK, TMEM100, SERBP1, FZD6, JUN, RAB11FIP2, RHOT1, RAD23B, POM121C, TPI1, ZNRF3, CHMP4B, GSG1, PAFAH1B1, BTN3A3, RCOR1, ALDH3B1, CANX, TMEM135, HNRNPA1, DCTN5, RPS5, AXIN2, PRKAR2A, GPR180, TOB2, AFF4, RTN4, HNRNPDL, SMDT1, KLHL15, ORC4, YTHDC1, ACVR2A, CCNE2, CBFA2T3, ZNF91, CPNE1, ARHGAP32, OSCAR, MIGA1, LRPPRC, PRKCD, NFIC, HPF1, TIMM13, MSL1, ZNRF2, TECPR2, PPIL1, UBE2V1, SYPL1, MAPKAPK2, HSPA1B, CCDC83, RAB3IP, CREBL2, BAG4, PNRC2, PPP1R11, LRRC57, ZMAT3, PLEKHA1, CCND1, RAMAC, FGFR4, GTF2H1, PTAR1, CDKN1A, SLC2A3, RNASEL, ARMC12, ATP5MC3, VPS4A, PTPRD, ACTR2, PHLPP2, SRPK1, SNX11, SMAD7, AKAP11, ASCC1, FURIN, ADGRL1, YAP1, MYBL1, ZNF704, SLC29A1, ATXN7L3B, LSM11, TRMT9B, BTG2, GRAMD2B, SMAD3, TRIM35, PPIP5K2, ITPR1, TLK1, ACTR3B, BACE1, TAF13, MAPK6, CCT6B, GSDMB, PDIA6, LUZP1, RELT, DEMA1, SRPRB, RNF149, SHOC2, SNTB2, KLF6, UBR3, PAK2, TRAK1, KATNAL1, GOLPH3L, NEGR1, DLGAP3, NUP50, RAPH1, MCFD2, PPM1A, FZD9, CADM1, UBE3C, CALU, MOB4, ANKRD36, REXO1, ABL2, BCL2, PLPBP, GOSR1, CCNYL1, YWHAQ, CDC25A, NAPG, ODF2L, PNPLA6, CEP63, CPSF7, POLE4, UBN2, TBL1XR1, ACOX1, NAB1, FBXO3, NUFIP2, OMA1, RARB, RPP30, BMI1, ZNF559, FOXK1, HSP90B1, HDHD2, CBX4, SZRD1, RACGAP1, MBD4, TPM2, CHIC1, SIRT4, KPNA3, CLEC2D, CPAP, CDK1, SOWAHC, IPPK, ZNF267, TUBB2A, YRDC, ATP13A3, ATF2, RAB21, N4BP1, RET, OCRL, CHMP3, ZDHHC16, UBE4A, PABIR2, NCOR2, PHYHIP, PAFAH1B2, GCLM, ANAPC16, CLCC1, BSG, L2HGDH, C2orf42, PRRC2C, RBBP6, LDAH, TMEM69, RAP2C, CA8, SEC24A, AGO4, ZBTB10, SRSF1, CCDC88C, SLC39A9, BRWD1, SMURF1, RUNX1T1, NFKB1, SLC35E2B, ASGR2, ATP6AP1, SOX5, CDC42SE2, PSMC4, DRD1, GNAT1, WNK3, OGT, HSDL2, FGF2, SKI, PLAG1, CARD10, XTBD1, EPM2AIP1, GDI2, STRADB, SLCO3A1, PIK3R1, HACE1, DICER1, CEP55, TASP1, FRYL, SBNO1, PCF11, OSBPL3, TP53, REPIN1, MED11, ZNF691, HYOU1, MTHFR, NR2C2, HOXA10, E2F7, PHKB, CARD8, CHD4, TIA1, CREG1, RCAN3, RUBCN, HNRNPA1L2, CNN3, PRIMPOL, ZBTB33, RPS6, NAA25, IKBKG, GRB2, ENTPD6, PEDS1, TSC22D2, ARIH1, H2BC12, SELENOI, SLC35A1, SSRP1, AHNAK2, MLLT6, PDE4D, HAUS3, TRAM1
Column: JSP2-7-e1275-s001.csv--miRTarBase
Caption: database and analysis portal (immport, https://www.immport.org/home). 36 All the genes were listed in Table **S1**  Table S1. The lists of OSRGs, FRGs, CRGs, IRGs, and ECM related genes  Click here for additional data file

Genes (429): NQO1, SIGMAR1, SLC1A1, SCARA3, KLF4, NDUFB4, PXDN, WRN, GCLM, HAO1, NOX5, PRKD1, PRODH, KEAP1, PSEN1, GPR37, ADA, TRAF2, SELENOP, ADPRS, ETFDH, PTGS2, PARK7, TLR6, GATA4, UCP3, KCNC2, CLN8, APEX1, TXN2, PPP2CB, HSPA1A, S100A7, DIABLO, CHUK, PAWR, IL18RAP, PDLIM1, EIF2S1, MAPK3, RGS14, SLC25A24, EDN1, NDUFA6, NFE2L2, OXR1, CFLAR, NUDT1, TXN, MCTP1, ERCC2, RBM11, TRA2B, CHCHD2, NOX1, HMOX2, ACOX2, TSC1, PRDX5, NOL3, CYCS, PRNP, MGAT3, PTGS1, KCNA5, MT-CO1, MMP3, FBXO7, PRDX4, SELENOS, HP, FABP1, HTRA2, MBL2, ARNT, ERO1A, MPV17, KDM6B, PDGFRA, MT-ND6, MAPK7, HBA1, SLC7A11, ENDOG, RNF112, PSIP1, ECT2, RACK1, ALOX5, SLC8A1, ABCD1, CAMKK2, APOE, MYEF2, ABCC2, VRK2, STOX1, LDHA, ATP2A2, MYB, ADIPOQ, DUSP1, MT-ND3, LIAS, FOXO1, SELENON, MSRB2, MTR, ALDH3B1, BNIP3, GGT7, ARL6IP5, ABL1, HNRNPD, MMP9, ATF4, SESN3, TXNRD2, UBE3A, STK26, SMPD3, STK25, IMPACT, C19orf12, CPEB2, TXNIP, CCS, JAK2, GPX6, NR4A3, RELA, FOXO3, CYP2E1, BAD, SETX, CAT, SPHK1, TBC1D24, STAU1, FANCC, EGLN1, PRR5L, GNAO1, PLK3, FKBP1B, SP1, BCL2, TRPC6, BMAL1, HYAL2, PPP5C, SFPQ, NONO, SCGB1A1, SOD1, WNT16, PARP1, PAGE4, APOA4, AGAP3, PDCD10, ZC3H12A, PINK1, OGG1, DUOX1, PRKRA, PDE8A, PNKP, TNFAIP3, IDH1, TXNRD1, LANCL1, GSS, ERCC3, PRKN, FXN, DHCR24, NDUFS2, CYBB, APOD, GLRX2, REST, SGK2, MSRB3, ERCC6, CRYGD, SDC1, CDK2, BMP7, CYBA, VKORC1L1, ANXA1, PDGFD, LRRK2, TRPM2, TPO, EPX, ALAD, ERCC1, UCP2, ZNF277, ETS1, WNT1, SNCA, GPX4, MELK, SLC23A2, RIPK3, PRDX3, KLF2, NCF1, PSMB5, MTF1, HDAC6, BAK1, TP53INP1, PYCR2, GPX1, HDAC2, SRC, HBB, PRDX6, TMEM161A, FOS, FYN, MEAK7, RAD52, HBA2, BECN1, GJB2, RPS3, NCOA7, CHRNA4, HYAL1, SRXN1, NME2, PENK, TP53, ROMO1, TLR4, ERCC8, CCR7, MAP1LC3A, FER, APTX, INS, RBPMS, PTK2B, ERMP1, HSPA1B, PLEKHA1, GCLC, SESN1, NDUFS8, DPEP1, ETV5, CBX8, MMP2, ATG7, GSKIP, JUN, PNPT1, NOS3, PDK2, PAX2, PRDX1, HSPB1, FANCD2, TOR1A, PPARGC1A, IPCEF1, FBXW7, VNN1, TREX1, PRKCD, MAPK1, GSTP1, NET1, MSRA, ERN1, SIN3A, NME8, CRK, MAPT, CCL19, SELENOK, ADAM9, THG1L, SOD2, HIF1A, MT3, BTK, PXDNL, CA3, MICB, PRKAA2, PRDX2, ARG1, PRKAA1, MAPK8, MAP3K5, MPO, NOX4, UCN, PTPRK, DAPK1, MGST1, DNM2, AXL, ATP7A, CASP3, OSER1, BAG5, PCNA, APP, AIF1, MET, IL6, LPO, COL1A1, NUDT2, TAT, EPAS1, ANGPTL7, GSR, TRAP1, SESN2, UBQLN1, TLDC2, NCF2, HMOX1, ZNF580, TRPA1, MB, GPX7, SOD3, PTPRN, FOSL1, MAPKAP1, HSF1, GPX2, DHRS2, DGKK, AQP1, P4HB, MMP14, CD38, PYROXD1, PJVK, XRCC1, CCNA2, NCF4, ZNF622, PPARGC1B, MT-ND5, FUT8, KRT1, PPP1R15B, STAR, NEIL1, HNRNPM, BRF2, GPR37L1, DHFR, MCL1, PPIA, CHD6, MAPK9, MAPK13, PPIF, COA8, DUOX2, LONP1, NAPRT, PCGF2, ATOX1, MACROH2A1, UCP1, NFE2L1, STX2, GCH1, HGF, STK24, CD36, PDGFRB, SIRT1, ATRN, RHOB, ATP13A2, RIPK1, MT-ND1, AKT1, CRYAB, SIRT2, EGFR, NME5, AIFM2, G6PD, EEF2, GUCY1B1, NR4A2, GPX5, GPX8, ANKRD2, AKR1C3, PDK1, TPM1, SIRPA, FGF8, PXN, CYGB, SUMO4, ANKZF1, CAPN2, OXSR1, PYCR1, GPX3, STX4, CYP1B1, IL10, PKD2, PLA2R1, NUDT15, FBLN5, NDUFA12, ERCC6L2, ADNP2, EZH2, PML
Column: JSP2-7-e1275-s001.csv--OSRGs

Genes (1931): DCN, UBA7, ASGR2, INHBB, FGR, S100A2, CYFIP2, LIMD2, ASXL3, EIF2A, RGPD1, HPGDS, SYT11, CACNA1C, MSRB3, PRTG, CSF2RB, CCL17, RASSF6, GNAI2, OSMR, DPP8, TNFRSF8, CD226, CORIN, CCL1, EBF2, HLA-DOB, AKAP12, KLRC3, PSMD11, CD160, RC3H2, TLR1, TRPC4AP, CD163, PECAM1, PARP12, PTAFR, NCF2, CCR1, F5, ADPRH, PRAM1, GIMAP6, RASGRP2, LRCH2, OAS2, PGLYRP4, AQP10, SNTB1, CD40, DENND1C, KCNAB2, CD68, PLEK, AMIGO3, CPVL, CXCR4, GBP5, COLGALT2, EDA, IL15, SLIT3, FSTL3, ZKSCAN1, NBEA, JAK2, STAB1, PLCB4, SNX20, SLIRP, KLHL23, RAET1G, VCAM1, HIC1, NRXN3, LILRB3, DCANP1, LILRA5, SLC24A4, TIMD4, IL3RA, AOC3, C1orf54, CIBAR2, PLPP7, DUOXA1, PLA2G7, GZMB, CCL28, ASPN, FCGR3A, CREBL2, BMPR1B, NLRP3, NECTIN3, LEP, CDH3, HSPA5, PDE6G, PKD2L1, NT5E, TRIM22, PYHIN1, PILRA, ULBP1, ADORA2A, CDK15, SIGLEC11, TNFRSF17, PREX2, ZNF827, ZNF831, GCSAM, TMEM156, ZNF80, CD163L1, PSAP, HLA-DMB, VAMP5, ADAMTSL2, COL6A6, IL2RG, DACT3, ITGA5, IL21R, MMP2, BMP2, ANKRD22, H2AC17, RCSD1, IL2, DOCK10, CACNA2D2, WAS, TCEAL7, RNF180, TAOK1, PLD4, ZDHHC20, CMKLR1, KIT, GTF2A1, CLTB, LTBP2, DDR2, AEBP1, GRIN3A, DSC1, ARRB1, GIMAP5, IGSF10, LYPD5, PTPRB, POU2AF1, HLA-B, AIF1, BNC2, PSMC1, IL11, LOXL3, SMAP2, CARD9, IL32, LIFR, IFNGR2, BATF2, SPON1, EIF2AK2, LY96, RUNX1T1, ALOX5, ATP8A1, S1PR4, KRT6A, LILRA6, ICOS, LIF, CTTNBP2, KIF21B, KIR2DL1, MRO, LIPA, BHLHA15, CCNT1, PLXND1, FCRL6, FAS, GLIS3, SH2D5, NRROS, GPR137B, NOX4, IL6, PSMB8, PRELP, MSR1, TLR3, CD5, UNC13D, ITM2A, ADGRL4, POU2F2, IRAG1, TGFBI, CD300LB, SELPLG, PKHD1L1, TGFB1, MBNL3, CFP, KLHDC10, TMEM233, PDIA2, SERINC5, RNF166, CXCL8, CHAC1, ASAH1, ALOX5AP, GPSM3, SDS, GRAP, FNBP1, H2AC8, DNAJC5B, SNED1, PDGFRB, MS4A4A, CCL22, SULT1C4, EBF1, ITGBL1, PRKAR2B, IGF1, TMEM200A, CCR9, EIF2AK1, CXCR6, LMOD1, TMEM140, TNFRSF10D, TNFSF12, CNR2, SHISAL1, LGI2, BMP7, ZBP1, FAP, IL36G, CALR, HLA-DRB1, DCSTAMP, DHRS1, NIPAL4, S100A8, OAS1, CR1L, IFNA1, APOC1, SGIP1, TIPE2, EFEMP2, FUCA1, GPR34, DMXL2, VEGFB, FCGR2A, IL1RAP, TPSB2, TREM1, IRAG2, HS3ST1, POSTN, PANX1, LPAR4, ADGRF4, MRPS12, CHN1, SH2D3C, ST3GAL2, MFAP4, LPL, ERAP2, LAMC2, RHOD, MICAL2, SIGLEC6, ITGAL, TNFSF15, MAGEL2, CISH, ARHGAP22, TRPV2, LPXN, SLC1A7, GALNT15, APOBEC3D, CD248, HLA-E, PPP1R9A, ACVR1, RTP4, PATZ1, DOK3, DOCK4, TVP23A, CYBA, FMNL3, CLEC4G, INHBE, TRPV3, PLEKHM3, RAET1L, SIRPB2, GJB2, THEMIS2, RIF1, TESC, CERKL, SAMD9, CASP5, S100A7A, CLEC9A, SLA, PSMD2, ASRGL1, DDX60, SEC24D, HLA-DRA, HSH2D, PRKAR2A, FAT4, IRF9, SLC15A3, MFAP3, CIROZ, PTH1R, MAP4K1, DOK1, ROBO4, PLEKHO1, NID2, HEPH, RASL12, NTM, HRH2, PEG3, CLIC2, MET, BTLA, TNFRSF6B, IL24, DOK5, PCDH17, MED13, ECM2, ANGPTL1, OASL, ICAM1, SLAMF6, SPIB, RIN3, FBLN2, TMEM176A, SIRPB1, ENPEP, ADRM1, DOCK2, VASH1, CCL4, FZD4, MCEMP1, NLRC4, TNFRSF25, PLA1A, RNASE7, COL3A1, AP1S2, CMPK2, ADAMTS12, RAD23B, FYB1, COL6A3, WFDC12, RFXANK, GAS7, C19orf38, ENO3, SUSD3, FCMR, JAML, ARL6IP5, RTP5, SEM1, PLCB2, ANKRD17, UCP2, RBP5, SPOCK2, SLCO5A1, HSP90AA1, TNFRSF18, EMILIN2, PLPP4, MRGPRF, ITGA11, GSDMA, RTKN2, KIR2DL4, PIP4K2A, GJD3, TFEC, PTGIR, EFTUD2, N4BP2L1, NKG7, RNASE2, IL4I1, COLEC12, GNA15, MX1, IL4R, H2AC11, WARS1, CYP27A1, P2RX1, GPR55, MMP14, KRT6C, FNIP2, DHRS9, TAGAP, IFNL1, PSMD3, SCEL, LAPTM5, ZNF804A, ATP2A3, HECW2, FCRL5, GPC6, TNFSF11, BATF, ITGB1, SCN7A, GPR78, TNFRSF10C, FPR3, CLEC1A, RECK, ANKRD44, ZFPM2, PDCD1, HPGD, CLEC12A, CR2, CD1C, IL17B, PLAC9, VSIG4, CD300E, EP300, LCN10, CLEC4E, CDH5, COL14A1, GLIPR2, GFRA3, ERP27, IL20, FMNL1, KRT6B, BTN2A2, GZMK, IL7R, ZBTB32, IL1R2, ARHGEF15, RUBCNL, IGSF21, CXCR3, CCDC80, MEF2B, GHRL, SPAG4, CPZ, CPNE5, ITGB7, LTBR, UBE2L6, HDC, ZNF423, THPO, GIT2, PSMC5, SPRR2E, WIPF1, COL1A2, FGF7, LYPD3, KIR2DL3, FSTL1, HIPK3, TMEM170B, CD244, EVPL, COL12A1, C1orf162, ITGA2B, C4A, ACVRL1, TYMP, TCN2, APOC2, CEACAM19, HLA-DPA1, P2RY12, GPR25, FLT4, GZMA, PSME1, MGAT5, DOK6, GRAP2, BLK, GMIP, CXCR2, CD22, TMEM26, CNRIP1, IL18RAP, ITGA9, COL8A1, FAM168A, PSMD1, CRISPLD2, SIGLEC9, PCOLCE, RARRES2, CALB2, SCIMP, IL23A, TREML1, ENTPD1, FCGBP, ADAMTS14, HS3ST2, ST3GAL6, EHD2, TM6SF1, CREBRF, NCR3, KLK7, ACSS3, IFIH1, ARHGAP6, CRTAM, GPBAR1, SLC17A9, SYNDIG1, DMKN, RASGRP4, EBI3, HLA-C, AFF3, XCL2, MMP16, XPNPEP2, CD300C, VIM, GIMAP2, CILK1, GPR15, IL7, PAK5, COL6A1, IFNA13, PLA2G4E, RIPOR2, CCR8, LAMA2, GJB3, HNMT, SIGLEC14, ENPP4, SIGLEC12, RPS6KA4, RDH12, EVI2B, PCDHGA12, CYRIA, IL22RA1, IL1RN, AZGP1, ACHE, TNFSF4, GNGT2, HSPA1L, FSCN1, CARMIL2, HLA-DRB5, SACK1A, CCR10, IL9, DDI2, CXCL5, AOAH, DBH, CDH20, ARHGAP31, PIK3AP1, IL13, AHCYL2, TPSAB1, ADAMTS2, PLIN3, PLA2G2D, CSF3, IL6R, MS4A14, SKAP1, PRSS27, GPR15LG, CD53, TNS3, EDNRB, CNTFR, PTPRCAP, C6orf132, PUS10, HSPA2, MYO9A, BCL6B, SPRR1A, IFIT3, NOVA2, APBB1IP, PBX4, PPL, MAP7D1, CTSB, RELN, SSC5D, NAALADL1, FNDC1, CIITA, TRIR, KCNE4, IL18R1, GATA1, NHLRC2, ERN1, RAB39B, KRT14, PROM1, LST1, P2RY8, ITGB2, HEPHL1, GPR157, APOBEC3A, ADAT1, IL16, PDGFC, DOCK8, TAP2, TNFSF13B, CXCL16, LATS2, TPK1, BGN, TIFAB, KIR3DL1, CXCL10, FCN1, CHIT1, PRKG1, FAM171B, RHOJ, IFNL2, P4HA3, MEI1, PGM5, IFITM1, N4BP2, PSME2, ENOX1, ADAMTS16, LAIR2, NECTIN2, HAVCR2, ARHGEF6, IFI44L, FKBP7, CILP, TMEM204, MILR1, AGTR1, SLAMF1, FLT3LG, HAPLN3, DSG1, E2F5, TCL1A, SDR9C7, GFI1, GCSAML, CALHM5, HGF, CHST2, PAG1, ABCA8, ADCY4, IKZF1, SEC24A, IFNLR1, SLAMF8, BST1, CXCR1, GNG7, C2, CX3CR1, CLIC3, TLR10, KCTD12, CTSL, SERPINA1, XAF1, FCRL2, PPFIA2, FCGRT, ENPP2, ZAP70, ZNF185, TNFSF13, HTRA4, STAT5A, LY9, P2RX4, PVR, RTN1, SLC45A3, NALF1, IVL, AMPH, P2RY14, OLFML2B, PARP15, KLRC2, BST2, MAP1LC3C, LDLRAD4, MMP9, UBXN1, BEND5, ULBP3, MMRN1, IFNGR1, BIN2, CD8A, ITGAX, CCR4, LTC4S, ACVR2A, SERPING1, NFATC2, THSD7A, IGLL1, TIE1, CD69, ICAM3, PFDN2, NCCRP1, STARD8, ARHGEF37, RNASE6, LILRA2, GBP1, TMEM47, SIGLEC7, MNDA, GNG2, IL12A, CD79A, VMO1, SYTL3, CCR5, SRGN, QPRT, ZNF521, CCL2, IGFLR1, LILRA1, CTSZ, ARRB2, CACNA2D4, TLR7, IL33R, SLURP1, ZNF620, FGL2, S100B, FCRL4, TRABD2A, PPM1H, IFI30, LTB, CHRNA6, CEACAM4, TASL, SOWAHD, TGFB3, SPARC, ROCK2, PARP9, HTRA3, C1orf116, MMRN2, NR1H3, SPN, CXCL11, CD200, RAI2, AGAP2, MS4A6A, DIXDC1, CELF2, GALM, STAT4, RUFY4, UBXN11, FCER1A, CCL7, RBM38, ST8SIA4, IL20RB, APOL6, PCYOX1L, BCL2A1, ACKR1, TNFSF14, CD79B, LAMTOR2, CSGALNACT2, KCNT2, NCKAP1L, FBXO6, GPR65, NLRC5, CETP, RIGI, CLEC11A, TSLP, SIT1, ITGB3, FCRL3, LGALS9, TUBB6, COL5A1, GPR132, HLX, SLC34A2, LIMS1, RASSF3, IRF4, GIMAP4, CXCR5, PLXNA4, GPR18, CD274, EGFR, APBB2, PPM1M, IL17RA, SPATA13, CAMK1, LHFPL2, MXRA8, XCR1, HERPUD1, TNFSF18, ADTRP, GYPC, CD180, CR1, TMEM176B, CLEC14A, FGF14, CD96, STARD13, TTBK2, MRPS21, MED13L, NR5A2, COL18A1, SNAI3, TGFB2, LAT, PIM2, ERAP1, SOD3, KLRB1, STAP1, APOE, LOXL2, BIRC6, EPSTI1, ACSL5, GATM, GMFG, SIRPG, SLC7A7, TM4SF18, LAT2, SUCNR1, RGL1, EVI2A, LCOR, SOX17, SPNS3, LILRB2, SDSL, ZKSCAN8, ZNF671, TAPBPL, ARHGAP30, SP100, COL6A5, ADAM12, BFSP2, SAMSN1, RAB33A, KIR3DL2, LILRB4, HMGB1, CDH6, VAV1, THY1, GHR, CANX, CD1E, CCDC69, CCL20, HSD17B14, PROCR, AMPD1, CCL25, PTPRJ, CD84, MFNG, EPS8L1, PTGER2, CSF1R, VCAN, ARSB, ANTXR1, CARD11, CCL3, NFAM1, PSMD7, CHRD, PML, CCL14, FCGR1A, CXCL3, CSF3R, BMPR1A, ATE1, AQP1, TBX21, PPP1R13L, SLC8A1, TCIRG1, USHBP1, PARVG, ADAMTS9, PDE4B, ADAM8, CLIC5, S100A9, GJA5, SPI1, TRIM61, PTGIS, FGD3, IGDCC4, CPED1, RASSF5, FGD5, GZMM, ADGRA2, KDR, PIK3R5, FCAR, TGFBRAP1, GIMAP8, VEGFD, RGS13, CLEC4A, IGSF6, SIGLEC5, NFKBID, CLOCK, SDCBP2, SLIT2, TLR5, RNASE1, VPREB3, UBR1, ISLR, ARHGAP4, TNNT2, EPO, FCGR2B, CD300LF, KIAA1549, TNFRSF10B, KITLG, CD247, KCNN3, ARHGAP9, TMEM106A, ZNF835, CD14, PAFAH1B2, ADAMDEC1, ADGRE2, GBP2, KLRD1, LAIR1, IL2RB, FASLG, SH2D1A, EPS8, MYO1F, ANTXR2, ARID5A, HEYL, CLEC4D, TMEM119, GPRIN3, NFYA, GPR174, TNFRSF9, HCK, THBS2, NLRC3, GIMAP7, GPR84, RGS18, TBXA2R, ITGA1, CST7, CAV1, KIRREL1, PPP1R16B, TNFSF8, HMSD, CD1A, ALDH1A1, TNFRSF11B, PLCL1, IL27, IRF7, RAMP3, TNFAIP6, NAP1L3, ROR1, CD2, IL5RA, LYVE1, ZC3H12D, STK33, KLRK1, HLA-DQB2, RASSF2, GGT5, RAB39A, ALDH3B1, CALD1, HSPA6, LRRC17, CYTIP, ATP8B4, MICB, GJA4, S100A16, DPT, EIF2AK3, IQGAP2, CCL8, TBC1D10C, SCUBE3, CLCF1, TREM2, CD209, OAS3, PSMC4, IKZF3, RAD54L2, NCR1, LRRC15, DPEP2, ART4, DKK2, CD207, HMCN1, NFKB2, KLHL6, GPR35, PDE3B, LCP1, ETV3, TESPA1, APOBEC3H, SAMHD1, IL19, MRPL27, MS4A1, CPA3, INPP5D, LIG3, SALL2, PTPN7, SGCD, HAVCR1, PSMD13, HVCN1, POMK, SFN, UNC93B1, FAM107A, HLA-G, TNN, IL22RA2, DYSF, LSAMP, CRYBG2, PARP14, COTL1, COL4A1, CCL15, LGALS2, OSM, ANKRD55, CNTF, IDO2, TNFRSF1B, ICOSLG, ACSM5, BTN3A3, NTNG2, EMILIN1, KIAA1755, TOX, ACTA2, C3AR1, TGFBR1, ADGRE5, IL18, GDF5, MMP12, TNFRSF4, C7, ZNF469, C1QB, FAM25A, OVOL1, ABCB1, OGN, COL11A1, PDE3A, PDGFRL, RAPGEF6, SCML4, ZBTB10, PALM2AKAP2, DLC1, BICC1, PTPN6, UNC5C, CEP128, GBGT1, TSHR, LCP2, LGMN, SLC29A3, PDE1A, RAB37, IFITM3, H3C10, F13A1, PDZRN3, IL17RB, LCK, GLRX, RAET1E, BATF3, SAMD3, PNMA2, TMEM229B, ADGRG5, LAMA4, MGP, KRT78, ALPK2, LSP1, CSF2, PSMB10, CXCL2, RELB, CCSER1, APOL3, CD86, SAMD9L, LRP6, TSPAN4, LMTK2, SON, HSPA1A, CHRDL1, FCRLA, ZNF683, TAPBP, LATS1, FBXL7, RIN1, ADGRF5, HYDIN, RFX5, FCGR2C, HCLS1, SELP, TLR4, CD200R1, VENTX, SIGLEC1, ST6GAL1, CCL24, ITK, CD52, B2M, LILRB5, IFNAR2, HSD11B1, CCL5, MLPH, CCL21, FHL5, FLT1, JAM3, PLPPR4, TNIP3, PLVAP, TMEM79, P2RY11, IFNW1, SPRR2D, KMO, CXorf65, ESAM, ARHGAP45, ECSCR, TGM1, SFTPB, HSPA8, REST, PRL, GPR82, AMHR2, TNFRSF13B, DPEP1, P2RY10, BMP2K, ABI3, KRT1, IL6ST, CCL18, PPBP, IFNK, CYBB, SOX5, RHOH, MAN1A2, DCBLD1, MEF2C, CLIP3, ADRA2A, PADI2, GNS, FBN1, FBLN5, ARHGDIB, KLHL11, CAMK4, CD40LG, LRP1, PDGFA, FN1, IFNA21, CLNK, GPR171, MMP25, OGFRL1, DENND2A, FCRL1, MPP1, CTSK, AIM2, HHLA2, MAN1A1, ANGPTL2, KCND2, XCL1, RUNX3, CDH11, IL12RB2, ACOXL, HLA-DQB1, SSTR3, TNFSF10, KLRC4, SULT2B1, UQCC2, EPCAM, FBP1, ACVR2B, CTSO, CLEC6A, ANXA1, OLR1, RFXAP, MZB1, IRF1, HLA-DOA, PSMD8, FCER2, PDCD1LG2, MAN1C1, PODN, LYN, ARHGAP15, STAT1, ACVR1B, COL5A2, PLEKHO2, UTS2, ICAM2, ASXL2, IL23R, SELENBP1, TMEM150B, CPXM1, ETV7, CRLF2, KCNK13, GJB5, CDKL5, S1PR1, HAMP, HLA-A, CD74, AQP9, CMA1, SELL, TIMM50, PEAK3, REL, PSMC6, CD72, NDNF, RGS1, ZNF660, NCF1, GPR4, ZEB2, JAM2, ACP5, MPEG1, OMD, TRANK1, HLA-DMA, ZNF366, IL20RA, PNOC, ABCC9, DUSP4, HCST, PREX1, MAOB, ACE, ADAM28, PLEKHN1, SBNO1, IL22, IFI35, INMT, MGAT4A, P2RY2, COL15A1, TSHZ3, TRIM21, A2M, PSMC2, AMH, FPR1, CD3G, LYZ, SYNE1, S100A12, CD8B, SKIC3, THEMIS, PDIA3, RENBP, IL1B, TLR9, CYSLTR2, CD27, CCL19, TTC16, VNN2, IFNAR1, SFRP2, FKBP11, IL12B, CTF1, CD1B, ISG20, FOLR2, OLFML3, CD34, NAIP, SBSN, MS4A2, IL13RA1, DOK2, ADAMTS10, BTK, IFNE, HSP90AB1, TNFSF12-TNFSF13, MR1, TGFBR2, SERPINE1, NEGR1, SHE, PTGFR, DENND6B, KLK9, MPL, GATA2, VEGFA, TENM3, SH2B3, AKAP5, MVP, SARDH, ADAMTS5, MS4A7, KCNA3, PRF1, CCDC141, HLA-F, NFYB, PVRIG, LIME1, ZEB1, SH2D2A, TRAT1, TMC8, TPSD1, PCED1B, CREB1, SULF1, GATA3, MARCO, CTSG, LAP3, WNT2, CRYBB1, KLRG1, C3, PDGFB, APOBEC3G, IL17A, XBP1, PSMD5, NOTCH4, CD36, SP110, IL15RA, UBASH3A, AVPR1A, PABPC5, CXCL1, RFTN1, RSAD2, CXCL6, TNFRSF12A, PTCRA, CD6, VSTM4, FERMT3, IFI6, KL, FAM78A, CCDC170, DOCK11, IL1A, SLAMF7, RNF222, ENPP3, PRG2, LAX1, RASSF4, LDB2, KCNJ10, TNIK, JSRP1, KLRC1, MYCT1, FICD, MMP3, MYO1G, SLA2, CTHRC1, MYEF2, SLC10A2, MEOX2, FGD2, UBD, CSF2RA, NHSL2, VEGFC, INHBC, IFIT5, FILIP1L, CYTH4, VTCN1, CTSW, CTLA4, JCHAIN, RTRAF, CDSN, DCHS1, COL6A2, MMP1, PSMD6, KCNK6, C11orf21, LY86, KCNH2, CCR7, NTRK1, SLCO2B1, CSF1, DAB2, CCL23, TIGIT, CD300A, HSPA12B, SVOPL, ARRDC5, ULBP2, KCNMB1, PCDH18, TRAF1, PLEK2, MRPL55, IL2RA, PRLR, CEACAM21, CXCL12, MRC1, JAK3, NOD2, MXD1, NRP1, AREG, HK3, PTGDR, IFNA2, WDFY4, EOMES, BHLHE41, LTA, GNG11, HERC6, PLCL2, OTOA, IPCEF1, C16orf54, TGM2, TNFRSF13C, SLC12A3, PKIB, FPR2, TNFRSF14, HSPA1B, LCE3D, AP3B1, ACTN1, IDO1, TBCEL, ANK2, NUGGC, CDC42SE2, STXBP6, IL10RA, NCF4, DUSP16, PTPN22, CD33, CSMD2, ZNF215, HLA-DPB1, LUM, LAD1, CX3CL1, COL10A1, PIK3CG, NCOA2, KIR2DS4, CCR2, PSMD14, IFIT2, APOBR, C1QTNF7, LAMP5, PRRX1, SLC39A2, ISG15, GPR183, GLT8D2, PTGDS, CARD8, FABP3, ETS1, LYL1, FLT3, INHBA, IL12RB1, FCGR3B, COL5A3, CYSLTR1, RASGRF2, DAAM2, SMIM1, GUCY1A2, ST3GAL5, C1QA, TSPAN11, JAKMIP1, SDC2, ADGRD1, TIMP3, IFNG, C5AR1, BMPR2, ABI3BP, LAG3, PDZK1IP1, CYSRT1, SPRY1, CXCL13, ARHGAP18, CD7, CCRL2, JUP, RIMKLA, ATP10A, MAP3K2, FRZB, CD58, USP51, CNFN, GPIHBP1, TTC21B, TNFRSF10A, GIPC3, PSMD4, MYO7A, IL1R1, GZMH, TLR8, COL4A2, CD80, KIR3DL3, ABCA6, CD28, C1QC, TSPAN32, ADA2, DLL4, S100A7, CALHM6, MFRP, USP12, CLEC5A, TUBA4A, EGF, EMCN, CLEC3B, IFI44, IL4, PSTPIP1, BTN3A1, IRF8, EDNRA, CTSS, EDAR, NBEAL1, IL18BP, VGLL3, PSMB9, CXCL9, GGTA1, PDGFRA, BTN3A2, VPS37D, GREM1, MINDY2, CCL13, TNFSF9, STAC3, FIBIN, PHACTR1, CHST13, OLFML1, STRN, TPSG1, ITGAM, PKP3, TNF, DNAH8, GGT1, EDA2R, CORO1A, ZMYND15, GAB3, PSME3, ANO6, CLEC10A, HLA-DQA2, RCN3, IL10RB, SLC18A2, DERL3, CD3E, FMOD, GMPR, NLRP12, ITGAD, CCR3, HLA-DQA1, MCOLN2, IL11RA, ITGA8, SFMBT2, TBXAS1, TMIGD2, SP140, TNFRSF1A, SLC11A1, BEX5, GNLY, LEPR, IFFO1, RAPGEF2, JCAD, CD48, CCL3L1, ST6GALNAC3, RNF125, ACAP1, CCR6, VSIR, KCNJ8, SLC25A53, RASGRP3, CD93, F2R, IFNB1, RAB8B, CRCT1, CCL11, FAM13C, CD70, CD37, RCAN2, CYP1B1, DSP, FLI1, APLNR, TRAF3IP3, CCDC102B, FERMT2, CD3D, HTR2A, OSCAR, BHLHE22, THBS1, SECISBP2L, SIGLEC8, CLMP, LRRC25, CCL16, GAPT, JMY, SMPDL3B, CTSE, B3GAT1, TXK, ABCA9, PAM16, ARHGAP25, PMP22, SULT1C2, NMI, ADAP2, PLPP3, TTC24, ENG, FLVCR2, P2RY13, NFKBIE, PTPRC, UHMK1, P2RX5, SLC2A5, IL9R, PSMD10, SAMD14, RGS5, PTPRM, LILRB1, BCL2L14, PRKCQ, SPARCL1, FAM177B, CD19, RAB20, CREB3L1, CCL26, ADAMTS4, EPOR, ABCD2, GPR141, PRKCB, ALOXE3, BDKRB2, STRIP2, COL1A1, RASAL3, ACKR3, LILRA4, RAB42, PTPRO, SECTM1, PIEZO2, SIGLEC10, NXPE4, SASH3, NME8, SPRR2G, PDE1B, IL10, ITGA4, SNRPF, KRT16, IL5, PIK3R6, EIF2AK4, COXFA4L3, SCARF1, FCER1G, PLXDC1, ADCYAP1, PCDH12, SPRR1B, LHFPL6, IFI27, P2RX7, STK17B, DACT1, SLC6A12, KCNN4, CASS4, MITF, TYROBP, NFYC, LRRC32, ANXA6, ERCC6L2, HFE, CD4, FUT7, BANK1, GBP4, PNLIPRP3, IL21, HSPA4, TNFRSF11A, VWF, CD302, CD1D, FOXP3, RGL4, XKR8, PEAK1, CLEC4M, GPC5, AKNA, MEDAG, GIMAP1, FYN, TAP1, CAVIN1, PSMC3, ZCCHC24, SCARF2, SLC25A45, TEK, SERPINF1, PARM1, PATL2, TIMP2, PLXNC1
Column: JSP2-7-e1275-s001.csv--IRGs

Genes (488): USP7, PPP1R13L, FURIN, CD44, LURAP1L, PRKCA, TXNIP, NCOA4, ARRDC3, HSPB1, PANX2, QSOX1, SLC2A14, PARP10, PTGS2, FTL, KDM4A, ALOX12, GPAT4, MARCHF5, GSTM1, ISCU, FGF21, SAT1, OXSR1, NR1D2, PIEZO1, NFS1, TSC22D3, SMPD1, IFNA6, GPX4, PPARG, DDIT3, MUC1, PCK2, AIFM2, PARP16, BID, PSAT1, IL1B, ACO1, RICTOR, KLHDC3, CTSB, PEX12, BECN1, ACADSB, SLC2A3, MFN2, ZEB1, PLIN2, MIB1, AQP8, BRD4, ZNF419, DUOX2, AQP5, IFNG, BRDT, TTPA, ATG13, ATP5MC3, SREBF2, MT3, SOX2, ELAVL1, FOXO4, METTL14, VLDLR, TRIB3, HSD17B11, BRPF1, HELLS, TRIM21, CS, OSBPL9, CA9, PML, NCOA3, PARP4, MTDH, TUBE1, DLD, MAPK3, DECR1, CBS, PGRMC1, NRAS, CHMP1A, NFE2L2, CP, GALNT14, HIF1A, AGPAT3, HAMP, ANGPTL7, FAR1, CHAC1, PEDS1, AGPS, ALDH3A2, PDSS2, PRDX6, YAP1, CDO1, SP1, IL33, RGS4, ZFP36, PARP14, MAPK9, EGR1, MAPKAP1, RNF113A, JDP2, MPC1, LONP1, NEDD4, MICU1, STING1, GOT1, MAPK8, MMD, UBC, IFNA1, EGFR, CYB5R1, CDH1, OTUB1, CISD2, GPT2, PTPN18, RELA, IDH1, TNFAIP3, WIPI2, SNX4, PEX2, PARP11, ADIPOQ, SIAH2, SREBF1, ACOT1, STMN1, LIG3, ARF6, CISD3, EMC2, NR4A1, CYGB, AEBP2, EGLN2, NOX1, AR, PARP12, YWHAE, AQP3, ATG3, LIFR, FANCD2, NOX4, TFAP2C, HNF4A, SLC38A1, ALOX15B, CEBPG, CPEB1, CHMP5, PARP9, SRC, FXN, CGAS, IL6, PPARA, PEX3, ZFP69B, BCAT2, AHCY, DPEP1, CCDC6, GDF15, XBP1, PHF21A, MS4A15, RBMS1, TRIM26, MIB2, BEX1, CDKN1A, GCH1, ATG16L1, MAP3K14, ABCC5, ALOXE3, HCAR1, KEAP1, NGB, FH, TIMM9, TMSB4Y, FTH1, TERT, DDR2, DCAF7, ULK1, SMAD7, TIMP1, ATF4, ALOX12B, CREB3, TXN, BNIP3, MLST8, POR, ALOX15, SLC2A8, SLC16A1, LCE2C, NQO1, TLR4, MAP3K11, LYRM1, GABPB1, DNAJB6, LGMN, TFR2, MAPK14, KDM5C, ABHD12, MMP13, PRKAA2, MTOR, HILPDA, RB1, PARP3, TYRO3, CYBB, PARP1, SNX5, ADAM23, HDDC3, INTS2, CREB5, CLTRN, AKT1S1, MTF1, LRRFIP1, IFNA2, PLA2G6, TXNRD1, CYP4F8, SIRT6, SIRT1, ATF2, EZH2, DRD5, CDKN2A, CAMKK2, KMT2D, ATG5, GLS2, PHKG2, P4HB, ATG4D, AURKA, SLC11A2, BRD2, PDK4, SLC7A5, HBA1, TMBIM4, MLLT1, SLC40A1, SLC1A4, BRD7, FNDC5, JUN, PARP15, SIRT2, VCP, FADS2, CHP1, POM121L12, MAP1LC3A, IFNA16, MYB, MEF2C, FABP4, TGFBR1, AKR1C2, TOR2A, MAFG, CDC25A, PGD, ATM, ALOX5, NDRG1, SCD, ELOVL5, ENPP2, ULK2, EIF2AK4, PRKAA1, CD82, PPARD, HIC1, DUSP1, SLC7A11, TFAM, ATG7, GLRX5, USP11, HRAS, IDH2, ALB, KDM5A, PEBP1, GRIA3, TSC1, IDO1, NF2, CREB1, MT1G, ENO3, SQSTM1, KDM6B, HAVCR1, IFNA13, DPP4, NOS2, NOX5, GJA1, PLIN4, TP63, NUPR1, SLC1A5, SLC2A1, AMN, SLC39A14, IREB2, SLC2A12, ATF3, SETD1B, SCP2, AKR1C1, DRD4, FADS1, PARP8, IFNA21, PRR5, DHODH, ETV4, PARK7, ACSL3, PTEN, PAQR3, CAV1, ASAH2, STK11, WIPI1, ABCC1, RPL8, IFNA5, NT5DC2, NCF2, PARP2, ATP6V1G2, TGFB1, ACSF2, MDM2, CFL1, WWTR1, GPX2, SUV39H1, ASNS, ECH1, RRM2, RPTOR, FZD7, COPZ1, SNCA, SMG9, LPIN1, NR1D1, NEDD4L, HSPA5, SIRT3, PROM2, G6PD, ACSL1, MAPK1, SRSF9, USP35, KLF2, SLC3A2, SELENOS, HERPUD1, GCLC, CARS1, PIR, HSF1, PARP6, GSTZ1, CAPG, BACH1, COX4I2, MGST1, TMSB4X, TFRC, KRAS, NR5A2, ACVR1B, GSK3B, CISD1, VDR, YY1AP1, TP53, PTPN6, STAT3, SLC2A6, FBXW7, DDIT4, IFNA14, TRIB2, SESN2, VEGFA, EPAS1, HMGB1, IFNA7, MDM4, ADAMTS13, MYCN, FLT3, LAMP2, YTHDC2, PIK3CA, GABARAPL1, CXCL2, IFNA8, LPCAT3, KDM3B, TF, CBR1, TBK1, SLC39A7, LCN2, AKR1C3, ANO6, NNMT, KIF20A, GABARAPL2, PROK2, FTMT, SELENOI, DAZAP1, SOCS1, PEX6, NOX3, TFAP2A, PRDX1, HMOX1, IFNA4, SRXN1, MAP3K5, DUOX1, VDAC2, PEX10, BAP1, CHMP6, SENP1, RIPK1, SLC25A28, BMAL1, IFNA10, RARRES2, MTCH1, STEAP3, CDCA3, MIOX, TRIM46, KLHL24, CIRBP, ACSL4, EIF2S1, BRD3, PANX1, IFNA17
Column: JSP2-7-e1275-s001.csv--FRGs

Genes (19): SLC31A1, LIPT2, PDHA1, FDX1, PDHB, GLS, MTF1, LIPT1, CDKN2A, DLST, LIAS, DBT, ATP7B, DLAT, ATP7A, MT1F, GCSH, DLD, SLC25A3
Column: JSP2-7-e1275-s001.csv--CRGs

Paper: PMC10782064
